Source: Rummagene, which extracts columns of genes from supplementary tables. Genes are given as human symbols even where the study used another organism, and not in the table's order.

Genes (10): CLTC, DYNC1H1, FLNA, HSP90B1, HSPD1, PDIA4, PRKDC, SPTAN1, SPTBN1, USP5
Column: 12276_2025_1512_MOESM1_ESM.pdf-1-Gene_symbol

Paper: PMC12411639
